Gene lists read by software from the paper's tables and supplementary files (Rummagene). Names were converted to human gene symbols, whatever the organism studied; row order is not kept.

Genes (10): CREB1 DLK1 EBF1 EBF2 EGR2 GJB3 KLF15 KLF2 KLF4 PDGFD
Column: 41467_2026_75426_MOESM1_ESM.pdf-1-TSHZ3; 41467_2026_75426_MOESM1_ESM.pdf-1-TSHZ3_1

Genes (368): ABI1 ABLIM1 ABLIM3 ABR ACAP2 ACTN4 ACTR3 ADAM10 ADAMTS9 ADARB1 ADD3 ADGRL4 AEBP2 AFDN AFF1 AGAP1 AHNAK AKAP13 AKT3 ANKH ANKRD36 ANKRD36C ANKS1A ANO2 AOPEP AP3B1 APP ARGLU1 ARHGAP17 ARHGAP26 ARHGAP29 ARHGAP31 ARHGAP5 ARHGEF12 ARHGEF3 ARID4B ARL15 ASAP1 ASCC3 ATG7 ATP11A ATP8B1 ATRX BABAM2 BAZ2B BBX BCL2L1 BICD1 BLTP1 BMP2K BMPR2 BTNL9 C1orf21 CADM2 CADPS2 CALD1 CAMK1D CAMTA1 CAPZB CARD8 CARMIL1 CBFB CCDC102B CCDC85A CCND3 CCSER1 CD2AP CDH13 CDK14 CDK17 CEP85L CHSY3 CLIC4 CMIP CNOT6L CNTLN CNTNAP3B COL15A1 CPQ CSGALNACT1 CTBP2 CTNNB1 CTNND1 CYTH3 CYYR1 DAPK1 DENND1A DENND4A DGKH DIP2B DIPK2B DNAAF9 DNM3 DOCK1 DOCK4 DOCK9 DPYD DPYSL2 DST DYRK1A EBF3 EIF4G3 ELF2 ELMO1 ELN EMCN ENAH EPAS1 EPB41L4A ERBIN ERG ETV6 EVA1C EVI5 EXOC6 FAM241A FAR1 FARP1 FBXL7 FCHO2 FCHSD2 FER FGD4 FGD5 FLI1 FLNB FLRT2 FNBP1 FNBP1L FNDC3A FOXP1 FRMD3 FRY FRYL FYN GALNT18 GARRE1 GATAD2B GFOD1 GLI3 GLS GMDS GNAQ GNB1 GRB10 GRK5 GSK3B GULP1 HDAC9 HEG1 HIP1 HMCN1 HNRNPA2B1 ICA1 IGF1R IGFBP7 IL6ST IQGAP1 IRAK3 ITGA6 ITGA9 ITGAV ITPKB ITPR1 JARID2 JAZF1 KALRN KAT6A KDM7A KIAA1217 KIAA1671 KLF7 KMT2E L3MBTL4 LARGE1 LCORL LDB2 LEPR LIFR LMBR1 LRCH1 LRRFIP1 LTBP1 LYST MAGI1 MAML3 MAN2A1 MAP1B MAP4K4 MCC MCTP1 MCU MECOM MED13L MEF2A MEF2C MEIS2 MGAT5 MLLT3 MPDZ MRTFA MRTFB MTSS1 MTUS1 MYH9 MYO1D MYO1E MYOF MYRIP NALF1 NCALD NCOA2 NCOA3 NEDD9 NKTR NLK NLRP1 NR3C2 NUAK1 NXN OPHN1 PACSIN2 PALLD PAN3 PARP14 PDE1A PDE4D PDE7B PDLIM5 PDS5B PEAK1 PECAM1 PELI2 PHACTR2 PHACTR4 PHF21A PHIP PIBF1 PIK3C2A PIK3R3 PIP4K2A PITPNC1 PKP4 PLCB1 PLCB4 PLEKHA7 PLEKHG1 PLSCR4 PLXDC2 PLXNA2 PPFIBP1 PPP1R12A PPP1R13B PPP1R16B PPP3CA PPP3CC PREX2 PRKCA PRKCE PSD3 PTK2 PTPN12 PTPRB PTPRE PTPRK PTPRM RABGAP1L RAD51B RALGAPA2 RAP1A RAPGEF1 RAPGEF2 RAPGEF5 RAPH1 RASA2 RASAL2 RBMS2 RBPJ RFX3 RGL1 RGS6 RHOA RNF213 ROCK1 RPS6KA2 RSU1 RUNX1 RUNX1T1 SASH1 SEC14L1 SEMA6A SEMA6D SENP7 SEPTIN7 SETBP1 SETX SGMS1 SH3BGRL SH3RF3 SHANK3 SLC8A1 SLC9A9 SLCO3A1 SMCHD1 SMURF2 SMYD3 SORBS2 SP100 SPAG9 SPARCL1 SPIDR SPRED2 SPTAN1 SPTLC2 SRGAP1 SSBP2 ST6GAL1 ST6GALNAC3 STARD9 STIM1 STOX2 SUPT3H SWAP70 SYNE1 SYNE2 TACC1 TANC1 TBC1D22A TBCD TCF12 TCF4 TCF7L1 TFPI TGFBR2 THADA THSD7A TJP1 TLL1 TMOD3 TMTC1 TMTC2 TPM1 TPST1 TSC22D1 TSPAN9 TTC28 TTN TXNIP UACA USP15 VEGFC VPS13C VWF WDFY3 WIPF1 WNK1 WSB1 WWP1 WWTR1 XPR1 ZEB1 ZFHX3 ZFP36L1 ZFPM2 ZHX3 ZNF385D ZNF521 ZSWIM6
Column: 41467_2026_75426_MOESM3_ESM.xlsx-ADIPOMATlo_Sub8-gene

Genes (764): AAGAB AAK1 ABCA1 ABCA6 ABCC1 ABCC5 ABHD12 ABHD18 ABI1 ABI2 ABR ACAP2 ACSL4 ACTR2 ACTR3 ADAM10 ADAP2 ADAR ADCY7 ADD1 AEBP2 AFF3 AFF4 AFG2A AFTPH AGO4 AGPS AGTPBP1 AHCYL2 AKAP10 AKAP13 ALG13 ANKFY1 ANKH ANKMY1 ANKRD11 ANKRD12 ANKRD36 ANKRD36C ANKRD44 ANKS1A ANXA4 AOAH AP1B1 AP2A2 AP3B1 APBA1 APLP2 APPL2 ARAP1 ARAP2 ARFGEF1 ARGLU1 ARHGAP15 ARHGAP17 ARHGAP18 ARHGAP22 ARHGAP25 ARHGAP26 ARHGAP31 ARHGAP5 ARHGEF1 ARHGEF18 ARHGEF2 ARHGEF3 ARID3A ARID4A ARID4B ARL15 ARPC2 ARPC3 ARRB1 ARSB ASAP1 ASTN2 ASXL2 ATF6 ATG4C ATG7 ATM ATP11A ATP2B1 ATP6V0A1 ATP6V1A ATP8B4 ATRN ATRX ATXN1 ATXN10 AUTS2 B4GALT1 BABAM2 BACH1 BAZ1A BAZ2B BBX BCAT1 BCL2L1 BICD1 BIRC6 BLVRB BMP2K BRWD3 BTBD7 C2CD3 C2CD5 CAB39 CALM2 CALU CAMK1D CAPZB CARD8 CARMIL1 CBL CCDC141 CCDC88A CCDC91 CCM2 CCND3 CCNY CD163 CD163L1 CDC42SE2 CDH23 CDK19 CDK8 CDR2 CENPP CEP170 CEP350 CEP85L CERS6 CHD1 CHMP3 CHST11 CHSY3 CLEC2D CLTC CMIP CMKLR1 CMTM7 CNOT6L CNTLN CNTRL COG5 COLEC12 COP1 CPM CPNE8 CPQ CPSF6 CREB1 CRYL1 CSF1R CSF2RA CSGALNACT1 CSGALNACT2 CSNK1G1 CTBP2 CTDSPL CTNND1 CTSB CTSC CTSS CUL4A CYB5R4 CYFIP1 CYP20A1 CYRIA CYRIB CYTH1 CYTH4 DAB2 DAPK1 DCAF12 DCP2 DDX60L DEK DENND1A DENND1B DENND4A DENND4B DENND4C DENND6A DICER1 DIP2A DIP2B DISC1 DISP1 DMXL2 DNAAF9 DNAJC13 DNAJC2 DNAJC5 DNM1 DNM2 DNMT3A DOCK10 DOCK2 DOCK5 DOCK8 DOP1B DPYD DST DTNA DTNB DTNBP1 DYNC1I2 DYRK1A E2F3 EDA EIF4A2 ELF1 ELF2 ELMO1 EMB EML4 EP300 EPB41L1 EPC2 EPS15 ERBIN ERO1B ETV6 EVI5 EVL F13A1 FAM133B FAM135A FAM13B FAM168A FAM20A FAM53B FAM91A1 FAR2 FBXO38 FBXW11 FBXW7 FCGRT FCHO2 FCHSD2 FGF13 FIG4 FKBP15 FKBP5 FLI1 FMN1 FNBP1 FNDC3A FOXO3 FOXP1 FRMD4B FRYL FTCDNL1 FUS FUT8 FYB1 GALM GAS7 GATAD2A GATAD2B GBF1 GCNT1 GDI2 GIT2 GLG1 GLIS3 GLS GMDS GNAQ GNAS GNB1 GNG2 GPBP1L1 GPCPD1 GPR107 GPR137B GPR155 GRB2 GSAP HCLS1 HDAC9 HECTD2 HERC1 HERC3 HM13 HNMT HNRNPA2B1 HNRNPD HNRNPH1 HNRNPU HPCAL1 HRH1 HS2ST1 HSP90B1 HSPBAP1 ICA1 IFI16 IFNAR2 IGF2R IKBKB IKZF1 IL10RA INPP4A INPP5D IP6K1 IPO8 IQGAP1 IQGAP2 IRF2 ITCH ITGA9 ITPKB ITPR2 ITSN2 JAK2 JARID2 JAZF1 JDP2 KAT6A KCNMA1 KCNQ1 KDM2B KDM4C KDM7A KIF13B KLF7 KMT2C KMT2E KYNU L3MBTL4 LARGE1 LCOR LCORL LCP2 LDLRAD4 LGMN LIMD1 LINC02798 LPAR6 LPP LRCH1 LRMDA LRRC8D LRRFIP1 LRRK1 LYN LYST LYVE1 MACROH2A1 MAD1L1 MAF MAMDC2 MAML3 MAN1C1 MAN2A1 MANBA MAP3K1 MAP3K14 MAP3K3 MAP3K8 MAP4K4 MAPK1 MARCHF1 MARK2 MBNL3 MBOAT1 MBP MCTP1 MCU MDM4 ME1 MED13L MEF2A MEF2C MERTK MFHAS1 MFSD1 MGAT1 MGAT4A MGAT5 MICU2 MITF MKNK1 MLLT3 MLXIP MOB3A MORC3 MPPED2 MRC1 MRTFA MS4A4A MS4A4E MS4A6A MS4A7 MSR1 MTCH1 MTM1 MTSS1 MVB12B MYH9 MYO15B MYO1F MYO5A MYO9B MYSM1 NAA15 NABP1 NAIP NAP1L4 NASP NAV2 NCK2 NCKAP1L NCOA1 NCOA2 NCOA3 NCOA4 NCOR2 NEDD9 NEK6 NEMF NFATC2 NFE2L2 NHSL1 NIN NLK NLRP1 NPIPB5 NPL NPTN NR3C2 NRP1 NRP2 NSF NT5C2 NT5DC1 NUFIP2 NUMB OGDH OSBPL11 OSBPL3 OSTF1 OXR1 P2RY14 P4HA1 PABPC1 PACSIN2 PAK1 PAK2 PAN3 PANK2 PAPOLA PARL PARP14 PARP4 PARP8 PARVB PCNX4 PCSK7 PDCD4 PDCD6IP PDE4B PDE4D PDE7A PDGFC PDLIM5 PEAK1 PELI1 PELI2 PGGT1B PHACTR2 PHF20 PHIP PHKB PHTF2 PI4KA PIAS1 PID1 PIGX PIK3AP1 PIK3CD PIK3R5 PIP4K2A PITPNC1 PLCL2 PLEKHA1 PLEKHA2 PLEKHG5 PLEKHM2 PLXND1 PMP22 PPFIBP2 PPIP5K2 PPM1D PPP1R12A PPP1R21 PPP2R5C PPP3CA PPP3CC PRDM2 PREX1 PRIM2 PRKCA PRKCB PRKCE PRMT2 PRPF38B PRRC2C PSAP PSD3 PSIP1 PTBP3 PTK2B PTPN12 PTPN2 PTPN9 PTPRC PTPRE PTPRJ PUM2 QSER1 RAB10 RAB31 RAB8B RABGAP1L RAF1 RAP1A RAP1GDS1 RAPGEF1 RAPGEF6 RAPH1 RASA1 RASA2 RASAL2 RASSF3 RB1 RBM25 RBM47 RBPJ RCOR1 RCSD1 REL RELCH RESF1 RFFL RFX3 RFX7 RGL1 RHOA RIF1 RIN3 RNASEH2B RNASET2 RNF13 RNF130 RNF144B RNF149 RNF213 RNF216 RNF38 RNGTT ROCK1 RPH3AL RPS6KA2 RPS6KA3 RPS6KA5 RPS6KC1 RSBN1L RUNX1 RYBP RYR1 SAMHD1 SAT1 SCARB1 SCLT1 SCN9A SEC63 SECISBP2 SELENOP SENP7 SEPTIN7 SEPTIN9 SERTAD2 SESN3 SETX SFMBT2 SGMS1 SH2B3 SH3BGRL SH3PXD2A SH3RF3 SHTN1 SIGLEC1 SIPA1L1 SIPA1L3 SKAP2 SLA SLC12A6 SLC23A2 SLC25A13 SLC2A13 SLC38A6 SLC40A1 SLC44A1 SLC49A4 SLC4A7 SLC8A1 SLC9A9 SLCO2B1 SMAP2 SMARCC1 SMCHD1 SMG1 SMG6 SMG7 SMURF2 SMYD3 SND1 SNX1 SNX13 SNX2 SNX24 SNX29 SNX30 SNX6 SNX8 SNX9 SON SP100 SP3 SPATS2L SPIDR SPIRE1 SPPL3 SPRED1 SPRED2 SPTLC2 SRGAP1 SRGAP2 SRGAP2B SRGAP2C SRRM1 ST3GAL1 ST3GAL6 ST6GAL1 ST8SIA4 STAB1 STARD13 STIM1 STIM2 STK10 STK17A STK17B STK38 STK4 STON2 STOX2 STX7 STX8 STXBP3 SUCLG2 SUFU SUSD6 SWAP70 SYK SYNE1 SYNJ1 SYNRG TAB2 TAF3 TANC2 TAOK3 TASOR TASOR2 TBC1D14 TBC1D22A TBC1D5 TBC1D9 TBXAS1 TCF12 TENT2 TENT5A TET2 TET3 TGFBR1 THADA TIMP2 TLE4 TLR4 TM2D1 TMCC1 TMEM181 TMOD3 TNFAIP2 TNFRSF1A TNK2 TNRC18 TNRC6B TNS3 TPCN1 TPK1 TPM3 TPP2 TRA2B TRANK1 TRAPPC9 TRIM14 TRPM2 TRPS1 TTBK2 TTN TUT4 UBAC2 UBASH3B UBE2E1 UBE2W UPF2 USP15 USP32 VAV1 VAV3 VOPP1 VPS13B VPS13C VPS8 WAC WAPL WASF2 WASHC4 WBP1L WDFY2 WDFY3 WDR26 WDR36 WDR37 WDR44 WIPF1 WLS WWP1 XKR6 XPO1 XPO6 XPR1 YEATS2 YTHDC2 ZCCHC2 ZDHHC14 ZDHHC20 ZEB2 ZFAND3 ZFC3H1 ZFHX3 ZFP36L1 ZFP36L2 ZFYVE16 ZNF106 ZNF33A ZNF609 ZNF644 ZNF710 ZNF846 ZNRF2 ZSWIM6
Column: 41467_2026_75426_MOESM3_ESM.xlsx-ADIPOMATlo_Sub13-gene

Genes (108): ADGRE5 ADIPOQ ALCAM ANGPT1 ANGPT2 ANGPTL2 ANGPTL4 ANXA1 APP BMP6 BTLA C3 CADM1 CD22 CD226 CD34 CD46 CD6 CD99 CDH1 CDH5 COL1A1 COL1A2 COL4A1 COL4A2 COL4A3 COL4A4 COL4A5 COL6A1 COL6A2 COL6A3 CSF1 CXCL12 EFNA5 EFNB2 ESAM F11R FCER2 FGF1 FGF10 FGF2 FGF7 FN1 GAS6 GRN HLA-DMB HLA-DPB1 HLA-DQA1 HLA-DRB1 ICAM2 IGF1 IL16 IL34 ITGB2 JAG1 JAM2 JAM3 KITLG LAMA2 LAMA3 LAMA4 LAMA5 LAMB1 LAMC1 LAMC2 LEP LGALS9 LRRC4C MPZ MPZL1 NAMPT NCAM1 NECTIN2 NECTIN3 NEGR1 NRG2 NRG3 NRXN1 NRXN3 NTF3 PDGFB PDGFC PDGFD PECAM1 POSTN PROS1 PTPRC PTPRM RELN SEMA3A SEMA3B SEMA3C SEMA3D SEMA3E SEMA3G SEMA4D SEMA6A TGFB1 THBS2 TNC TNFSF13B TNXB VEGFA VEGFB VEGFC VSIR WNT2B WNT5B
Column: 41467_2026_75426_MOESM5_ESM.xlsx-Ligands-receptors_interaction-ligand

Genes (86): ACKR3 ADIPOR2 ALCAM AXL CADM1 CD22 CD226 CD36 CD4 CD44 CD47 CD55 CD6 CD72 CD74 CD99 CD99L2 CDH1 CDH11 CDH5 CR2 CSF1R EPHA3 EPHA4 EPHB1 EPHB2 EPHB4 ERBB3 ERBB4 ESAM F11R FGFR1 FLT1 FLT4 FPR1 FZD4 FZD6 HAVCR2 ICAM2 IGF1R IGSF11 INSR JAG1 JAM2 JAM3 KDR KIT KLRG1 LEPR LILRB3 MERTK MPZ MPZL1 MRC1 NCAM1 NCAM2 NECTIN2 NEGR1 NLGN1 NOTCH1 NOTCH2 NOTCH3 NOTCH4 NTNG1 NTRK2 NTRK3 PDGFRA PDGFRB PECAM1 PILRA PLXNA2 PLXNA4 PLXNB2 PLXND1 PTPRC PTPRM SDC2 SELP SORT1 SV2B TEK TLR4 TNFRSF13B TNFRSF14 TYRO3 VCAM1
Column: 41467_2026_75426_MOESM5_ESM.xlsx-Ligands-receptors_interaction-receptor

Genes (37): ADGRE5 ALCAM APP BTLA CD22 CD226 CD34 CD46 CD6 CD99 CDH1 CDH5 CHDH ERBB2 ESAM F11R FCER2 FN1 GRN IGF1 IL16 ITGB2 KIT LEP MPZ NAMPT NCAM1 PECAM1 PROS1 PTPRC PTPRM RELN SEMA3F THBS1 TNFSF13B VEGFA VSIR
Column: 41467_2026_75426_MOESM5_ESM.xlsx-Ligands-receptors_interaction-pathway_name; 41467_2026_75426_MOESM5_ESM.xlsx-Signaling_pathway-pathway_name

Genes (17): ADIPOQ ANGPTL4 COL4A1 COL4A2 COL6A1 FGF1 FGF10 FGF2 JAG1 LAMA4 LAMB1 LAMC1 LEP MPZL1 PTPRM SEMA3A SEMA3C
Column: 41467_2026_75426_MOESM5_ESM.xlsx-ADIPOMhi-Sender_ADIPOMlo-Receiv-ligand

Genes (7): ADIPOR2 FGFR1 LEPR MPZL1 NOTCH2 PTPRM SDC2
Column: 41467_2026_75426_MOESM5_ESM.xlsx-ADIPOMhi-Sender_ADIPOMlo-Receiv-receptor

Genes (18): ADIPOQ ANGPTL4 CD46 CD99 COL4A1 COL4A2 COL6A1 COL6A3 FGF1 FGF2 LAMA4 LAMB1 LAMC1 LEP MPZL1 PTPRM SEMA3A SEMA3C
Column: 41467_2026_75426_MOESM5_ESM.xlsx-ADIPOMlo-Sender_ADIPOMhi-Receiv-ligand

Genes (8): ADIPOR2 CD99L2 FGFR1 JAG1 LEPR MPZL1 PTPRM SDC2
Column: 41467_2026_75426_MOESM5_ESM.xlsx-ADIPOMlo-Sender_ADIPOMhi-Receiv-receptor

Genes (31): ADIPOQ ANGPT1 ANGPTL2 ANGPTL4 ANXA1 CADM1 CD46 CD99 COL4A1 COL4A2 COL6A1 EFNA5 F11R FGF1 FGF10 FGF2 IGF1 IL16 JAG1 LAMA4 LAMB1 LAMC1 LEP MPZL1 NECTIN3 PDGFC PTPRM SEMA3A SEMA3C VEGFA VEGFB
Column: 41467_2026_75426_MOESM5_ESM.xlsx-Unique_ADIPOMhi_Source-Ligand_Unique_ADIPOQhi; 41467_2026_75426_MOESM5_ESM.xlsx-Unique_ADIPOMhi_Source-Ligand_Unique_ADIPOQhi_1

Genes (36): ADIPOR2 CADM1 CD4 CD44 CD99 CD99L2 CDH11 CDH5 EPHA3 EPHA4 EPHB2 F11R FGFR1 FLT1 FPR1 IGF1R JAG1 JAM2 JAM3 KDR LEPR LILRB3 MPZL1 NECTIN2 NOTCH1 NOTCH2 NOTCH3 NOTCH4 PDGFRA PILRA PLXND1 PTPRM SDC2 SV2B TEK TLR4
Column: 41467_2026_75426_MOESM5_ESM.xlsx-Unique_ADIPOMhi_Source-Receptor_Unique_ADIPOQhi; 41467_2026_75426_MOESM5_ESM.xlsx-Unique_ADIPOMhi_Source-Receptor_Unique_ADIPOQhi_1

Genes (26): ADIPOQ ANGPT1 ANGPTL4 ANXA1 CD46 CD99 COL4A1 COL4A2 COL6A1 COL6A3 EFNA5 FGF1 FGF2 IGF1 IL16 LAMA4 LAMB1 LAMC1 LEP MPZL1 NECTIN3 PDGFC PTPRM SEMA3A SEMA3C VEGFA
Column: 41467_2026_75426_MOESM5_ESM.xlsx-Unique_ADIPOMlo_Source-Ligand_Unique_ADIPOQlo; 41467_2026_75426_MOESM5_ESM.xlsx-Unique_ADIPOMlo_Source-Ligand_Unique_ADIPOQlo_1

Genes (26): ADIPOR2 CD4 CD44 CD99 CD99L2 CDH11 CDH5 EPHA3 EPHA4 EPHB2 FGFR1 FLT1 FPR1 IGF1R JAG1 KDR LEPR MPZL1 NECTIN2 PDGFRA PILRA PLXND1 PTPRM SDC2 SV2B TEK
Column: 41467_2026_75426_MOESM5_ESM.xlsx-Unique_ADIPOMlo_Source-Receptor_Unique_ADIPOQlo; 41467_2026_75426_MOESM5_ESM.xlsx-Unique_ADIPOMlo_Source-Receptor_Unique_ADIPOQlo_1

Genes (58): ADIPOQ ANGPTL4 BMP6 CADM1 CD46 CD99 COL1A1 COL1A2 COL4A1 COL4A2 COL4A3 COL4A4 COL4A5 COL6A1 COL6A2 COL6A3 EFNB2 F11R FGF1 FGF10 FGF2 FGF7 FN1 GAS6 GRN JAG1 JAM2 JAM3 LAMA2 LAMA3 LAMA4 LAMA5 LAMB1 LAMC1 LAMC2 LEP MPZ MPZL1 NAMPT NCAM1 NRG2 NRG3 NRXN1 NRXN3 NTF3 POSTN PROS1 PTPRM SEMA3A SEMA3B SEMA3C SEMA3D SEMA3G SEMA6A TGFB1 THBS2 WNT2B WNT5B
Column: 41467_2026_75426_MOESM5_ESM.xlsx-Unique_ADIPOMhi_Target-Ligand_Unique_ADIPOQhi; 41467_2026_75426_MOESM5_ESM.xlsx-Unique_ADIPOMhi_Target-Ligand_Unique_ADIPOQhi_1

Genes (23): ADIPOR2 CADM1 CD36 CD99 CD99L2 EPHB1 ERBB4 F11R FGFR1 FZD4 INSR JAG1 LEPR MPZL1 NLGN1 NOTCH1 NOTCH2 NTRK2 PLXNA4 PTPRM SDC2 SORT1 TYRO3
Column: 41467_2026_75426_MOESM5_ESM.xlsx-Unique_ADIPOMhi_Target-Receptor_Unique_ADIPOQhi; 41467_2026_75426_MOESM5_ESM.xlsx-Unique_ADIPOMhi_Target-Receptor_Unique_ADIPOQhi_1

Genes (51): ADIPOQ ANGPTL4 BMP6 CD99 COL1A1 COL1A2 COL4A1 COL4A2 COL4A3 COL4A4 COL4A5 COL6A1 COL6A2 COL6A3 FGF1 FGF10 FGF2 FGF7 FN1 GRN JAG1 JAM2 LAMA2 LAMA3 LAMA4 LAMA5 LAMB1 LAMC1 LAMC2 LEP MPZ MPZL1 NAMPT NCAM1 NRG2 NRG3 NRXN1 NRXN3 NTF3 POSTN PTPRM SEMA3A SEMA3B SEMA3C SEMA3D SEMA3G SEMA6A TGFB1 THBS2 WNT2B WNT5B
Column: 41467_2026_75426_MOESM5_ESM.xlsx-Unique_ADIPOMlo_Target-Ligand_Unique_ADIPOQlo; 41467_2026_75426_MOESM5_ESM.xlsx-Unique_ADIPOMlo_Target-Ligand_Unique_ADIPOQlo_1

Genes (16): ADIPOR2 CD36 CD99 ERBB4 FGFR1 FZD4 INSR LEPR MPZL1 NLGN1 NOTCH2 NTRK2 PLXNA4 PTPRM SDC2 SORT1
Column: 41467_2026_75426_MOESM5_ESM.xlsx-Unique_ADIPOMlo_Target-Receptor_Unique_ADIPOQlo; 41467_2026_75426_MOESM5_ESM.xlsx-Unique_ADIPOMlo_Target-Receptor_Unique_ADIPOQlo_1

Genes (10): CD46 CD99 COL4A3 COL4A4 GAS6 GRN LAMB1 NAMPT TGFB1 WNT2B
Column: 41467_2026_75426_MOESM5_ESM.xlsx-Immune-Source_ADIPOQhi-Target-ligand

Genes (8): CD99 COL4A3 COL4A4 GRN LAMB1 NAMPT TGFB1 WNT2B
Column: 41467_2026_75426_MOESM5_ESM.xlsx-Immune-Source_ADIPOQlo-Target-ligand

Genes (23): ADIPOQ ANGPTL2 ANGPTL4 ANXA1 CD99 COL4A1 COL4A2 COL6A1 EFNA5 F11R FGF1 FGF10 FGF2 IGF1 IL16 JAG1 LAMA4 LAMB1 LAMC1 LEP NECTIN3 SEMA3A SEMA3C
Column: 41467_2026_75426_MOESM5_ESM.xlsx-ADIPOQhi-Source_Immune-Target-ligand

Genes (17): ADIPOR2 CD4 CD44 CD99 CD99L2 EPHB2 FGFR1 FPR1 IGF1R LEPR LILRB3 NECTIN2 NOTCH2 PILRA PLXND1 SDC2 TLR4
Column: 41467_2026_75426_MOESM5_ESM.xlsx-ADIPOQhi-Source_Immune-Target-receptor

Genes (20): ADIPOQ ANGPTL4 ANXA1 CD99 COL4A1 COL4A2 COL6A1 COL6A3 EFNA5 FGF1 FGF2 IGF1 IL16 LAMA4 LAMB1 LAMC1 LEP NECTIN3 SEMA3A SEMA3C
Column: 41467_2026_75426_MOESM5_ESM.xlsx-ADIPOQlo-Source_Immune-Target-ligand

Genes (14): ADIPOR2 CD4 CD44 CD99 CD99L2 EPHB2 FGFR1 FPR1 IGF1R LEPR NECTIN2 PILRA PLXND1 SDC2
Column: 41467_2026_75426_MOESM5_ESM.xlsx-ADIPOQlo-Source_Immune-Target-receptor

Genes (19): ADIPOQ ANGPT1 ANGPTL4 CD46 EFNA5 F11R IGF1 JAG1 LAMA4 LAMB1 LAMC1 LEP MPZL1 NECTIN3 PTPRM SEMA3A SEMA3C VEGFA VEGFB
Column: 41467_2026_75426_MOESM5_ESM.xlsx-ADIPOQhi-Source_Endothelial-Tar-ligand

Genes (17): ADIPOR2 CDH5 EPHA4 FLT1 IGF1R JAG1 JAM2 KDR LEPR MPZL1 NECTIN2 NOTCH1 NOTCH4 PLXND1 PTPRM SV2B TEK
Column: 41467_2026_75426_MOESM5_ESM.xlsx-ADIPOQhi-Source_Endothelial-Tar-receptor

Genes (16): ADIPOQ ANGPT1 ANGPTL4 CD46 EFNA5 IGF1 LAMA4 LAMB1 LAMC1 LEP MPZL1 NECTIN3 PTPRM SEMA3A SEMA3C VEGFA
Column: 41467_2026_75426_MOESM5_ESM.xlsx-ADIPOQlo-Source_Endothelial-Tar-ligand

Genes (14): ADIPOR2 CDH5 EPHA4 FLT1 IGF1R JAG1 KDR LEPR MPZL1 NECTIN2 PLXND1 PTPRM SV2B TEK
Column: 41467_2026_75426_MOESM5_ESM.xlsx-ADIPOQlo-Source_Endothelial-Tar-receptor

Genes (22): ANGPT1 ANGPTL4 CD46 COL4A1 COL4A2 COL6A1 EFNA5 F11R FGF1 FGF10 FGF2 IGF1 JAG1 LAMA4 LAMB1 LAMC1 LEP MPZL1 PDGFC PTPRM SEMA3C VEGFA
Column: 41467_2026_75426_MOESM5_ESM.xlsx-ADIPOQhi-Source_LymphEnd-Target-ligand

Genes (18): CD44 CDH11 CDH5 EPHB2 FGFR1 IGF1R JAG1 JAM3 KDR LEPR MPZL1 NOTCH1 NOTCH2 PDGFRA PLXND1 PTPRM SV2B TEK
Column: 41467_2026_75426_MOESM5_ESM.xlsx-ADIPOQhi-Source_LymphEnd-Target-receptor

Genes (20): ANGPT1 ANGPTL4 CD46 COL4A1 COL4A2 COL6A1 COL6A3 EFNA5 FGF1 FGF2 IGF1 LAMA4 LAMB1 LAMC1 LEP MPZL1 PDGFC PTPRM SEMA3C VEGFA
Column: 41467_2026_75426_MOESM5_ESM.xlsx-ADIPOQlo-Source_LymphEnd-Target-ligand

Genes (15): CD44 CDH11 CDH5 EPHB2 FGFR1 IGF1R JAG1 KDR LEPR MPZL1 PDGFRA PLXND1 PTPRM SV2B TEK
Column: 41467_2026_75426_MOESM5_ESM.xlsx-ADIPOQlo-Source_LymphEnd-Target-receptor

Genes (21): ANGPTL4 CD46 CD99 COL4A1 COL4A2 COL6A1 EFNA5 F11R FGF1 FGF10 FGF2 IGF1 JAG1 LAMA4 LAMB1 LAMC1 LEP MPZL1 PDGFC SEMA3A SEMA3C
Column: 41467_2026_75426_MOESM5_ESM.xlsx-ADIPOQhi-Source_APC-Target-ligand

Genes (13): CD44 CD99 CDH11 EPHA3 FGFR1 IGF1R JAG1 JAM3 LEPR MPZL1 NOTCH2 PDGFRA SDC2
Column: 41467_2026_75426_MOESM5_ESM.xlsx-ADIPOQhi-Source_APC-Target-receptor

Genes (19): ANGPTL4 CD46 CD99 COL4A1 COL4A2 COL6A1 COL6A3 EFNA5 FGF1 FGF2 IGF1 LAMA4 LAMB1 LAMC1 LEP MPZL1 PDGFC SEMA3A SEMA3C
Column: 41467_2026_75426_MOESM5_ESM.xlsx-ADIPOQlo-Source_APC-Target-ligand

Genes (11): CD44 CD99 CDH11 EPHA3 FGFR1 IGF1R JAG1 LEPR MPZL1 PDGFRA SDC2
Column: 41467_2026_75426_MOESM5_ESM.xlsx-ADIPOQlo-Source_APC-Target-receptor

Genes (26): ACACA ACADL ACADM ACADVL ACLY ACOX1 ADIPOQ CEBPA CEBPB CEBPD COX7C CPT1B CREB1 EBF1 EGR2 FABP4 FAS KLF15 KLF2 KLF4 LEP NR4A1 PPARG STAT5A TSHZ3 ZNF423
Column: 41467_2026_75426_MOESM6_ESM.xlsx-Human_RT-qPCR_Primers-Gene_Name

Genes (5): CEBPA CEBPB CEBPD PPARG TSHZ3
Column: 41467_2026_75426_MOESM9_ESM.xlsx-Fig_5A-Unnamed_0

Genes (11): CREB1 DLK1 EBF1 EBF2 EGR2 GJB3 KLF15 KLF2 KLF4 PDGFD TSHZ3
Column: 41467_2026_75426_MOESM9_ESM.xlsx-SupplFig_5B-NT_Control

Paper: PMC13542157
